Source: Rummagene, which extracts columns of genes from supplementary tables. Genes are given as human symbols even where the study used another organism, and not in the table's order.

Genes (9): BCL2L1, CD44, DBF4B, KDR, MKNK2, MRPL33, MST1R, PKM, VEGFA
Column: main.nxml-Table_1-Gene

Paper: PMC11729663
